Paper: PMC12000288
Gene lists read by software from the paper's tables and supplementary files (Rummagene). Names were converted to human gene symbols, whatever the organism studied; row order is not kept.

Column: 42003_2025_Article_8046.nxml-Table_1-Gene
Genes (49): IL33R, SWAP70, PELO, LCT, LAYN, UBE2C, KPNA2, KLRB1, EPHB1, RALB, CSK, TNFRSF19, DOK2, DNAJC27, CYRIB, CDH17, ACADVL, ANXA4, NID1, OMG, SRA1, ULK3, CTSF, CP, ADH5, TFPI2, FBLN1, CETN3, SARS2, IDUA, FLRT3, SNUPN, CDKN1B, COL6A3, TLR1, UBASH3B, SYT11, UBE2N, GSTT2B, PEX14, KYAT3, FGF2, SERPIND1, PEAR1, SERPING1, NPPA, ASIP, CNPY3, CYB5R2

Column: 42003_2025_8046_MOESM4_ESM.xlsx-S7-Unnamed_2
Genes (1774): VIM, PA2G4, PTPN9, HAPLN1, COL28A1, ENPP6, USP15, MAPK12, KRT5, IRF3, CCL19, TNFRSF1A, ANGPT2, EPHA1, GRN, CRLF1, EMILIN3, DBI, RAD51D, FAM177A1, ANXA7, GLB1, CHI3L1, TRDMT1, GSN, CDSN, SCIN, KLB, LGR5, F7, INSL5, CTSB, HS6ST1, DNAJB11, ECM1, AKR7A3, WFDC5, CCL5, ADIPOQ, SLIT2, PDCD6IP, PTPN7, SELE, IGFBP3, DPP7, MMP10, MINPP1, F11, ROBO1, PTGR1, FAM171A1, ST3GAL1, NID1, EFEMP1, SIGLEC1, ARRB1, KLK11, TIRAP, IL2RB, CCL3, PDGFRL, SFTPB, NUDT5, BCAN, RNASE6, SEPSECS, ASF1A, ALDH6A1, RSPO1, WIF1, SEMA5A, RBP4, HSPA13, NUDT12, REN, SERPINA12, EIF4B, PLXND1, CCL3L1, EDIL3, CA8, CLEC1B, A1BG, AK1, POLM, SPINK1, RCAN1, KYNU, NCR1, BTNL9, CD55, C1R, PPID, PFKM, GPCPD1, F5, TFRC, BPIFB1, CALCB, TMEM132A, CFD, SRL, AOC2, NFKB1, DOK2, PECR, TLR2, CFB, FBP2, SERPINA9, MATN2, FOXO3, ANTXR1, MPO, IL6ST, HSPA1L, VTA1, PRPSAP2, ENDOU, CAPG, TWSG1, FSTL3, LECT2, CYB5A, GNLY, CSF1R, HSP90B1, NAGK, PIANP, ZFAND1, EDAR, BTNL8, SMAP1, RTN4R, TPM4, ERBB3, RAP1GDS1, OLFML3, COLEC12, RPS10, PDCD1LG2, DPEP2, HNRNPAB, MASP1, MSR1, FCRLB, HAPLN4, PLA2G12B, INHBC, ULK3, NAGLU, LOXL3, KCNAB2, DDX19B, NAPG, OBP2B, HSD17B14, SPHK2, AMBP, PLA2G2A, PSME1, EFNA5, PTEN, IRAK4, CD209, CAMP, NECTIN4, FUT5, FH, ALAD, NCAM2, HP, ADPRS, SORCS1, GC, IL18R1, FKBP7, FIS1, IGLL1, MCL1, GPC5, GDF15, ADH1B, CXCL10, HPGDS, PPCS, APOA1, FJX1, FUT8, PARK7, IDI2, AKR1C3, MMAB, RBM17, PLA2G7, SERPINA3, CNTN5, MMP13, CXCL16, PTPRU, NCR3, GAS1, RFK, INHBB, UBE2F, NTN4, THSD1, DNAJC10, IFIT3, LGALS2, UBXN2B, KIR3DS1, GLUL, SVEP1, MFAP2, TPSAB1, SELP, APCS, SMOC2, SWAP70, MYBPC1, UST, BPIFA2, PRCP, ADA2, GAA, FGFR3, TRIO, ENTPD5, NHEJ1, PTGR3, TNFSF13B, B3GAT3, DNAJB1, CSK, S100A7, RFESD, PRKCSH, GATM, BPI, MTHFD1, IL7R, MPST, TP53I3, POLI, NCAN, COL6A1, A4GNT, MDGA1, CRNN, LCN1, CST4, KLK7, ARF4, SLITRK5, SDF2, DSC2, HIBCH, SIGLEC9, NTRK3, FETUB, GNPTG, NQO2, CRISP2, KIR2DS2, SERPINF1, IGFBP5, SEMA6B, B3GALT6, APOF, PYGL, HYAL1, ACP5, CMBL, PIK3CG, RIDA, CCS, ITLN1, CROT, MDK, DTYMK, CDH17, VNN2, LEFTY2, PSG7, BTN3A1, POMC, CD177, PRSS2, PDCD6, SAA4, TNFRSF11B, CPB2, IL2RA, CLEC4G, CELA2A, KDR, ARSK, CXCL9, TFPI2, RELT, SPOCK3, IL20RA, MANBA, DKKL1, BMPER, NAGPA, NADK, PSMB1, VAV1, AASDHPPT, EPHA5, TNFSF12, RETN, KIR2DL2, TXNDC15, UAP1, FN1, B3GNT2, TGM4, DNAJB9, GPN1, POGLUT3, DECR1, LGALS4, FCRL4, LRRC32, GLIPR2, STAMBP, AGRP, COL9A1, ADH4, SERPINE2, LRRTM2, PAM, TMEM132C, SARS2, GFRA2, TMEM190, IL33R, GFUS, PTN, IL1R2, QPCTL, SAA1, GSTP1, BTC, CCL4L1, SLITRK1, TAGLN, BMP7, LDLRAP1, TNFAIP8, SULT1A3, CASS4, VAT1, REG1A, TIMP4, GFRAL, BRD2, KIRREL2, SERPINA10, ENPEP, CNTFR, OMG, PCOLCE, MAGI2, APP, IER3, CDKN2D, TPP1, GSTZ1, UGT1A6, CCL14, CLEC11A, VSIR, SMPDL3A, WBP2, ARHGAP45, LIFR, MRC2, NAAA, CRH, CNP, LYPD3, GRAMD1C, DCTPP1, PGD, PPIC, IL6R, C1QTNF5, G3BP1, LGMN, KLK12, SAT2, PDHX, CEMIP2, ACY1, GLCE, FMOD, LARGE1, APOC2, ANGPTL1, SFRP1, CA1, CDCP1, GHR, COLEC10, IFI16, C1QL1, NFASC, FAM171B, P4HB, IL11RA, APMAP, AKR7A2, PCBD1, CST2, ARL4D, ANG, PRSS1, GABARAPL2, ZYX, GFER, LRPAP1, LRP10, UGT1A1, KLRB1, GGPS1, S100A2, HMG20B, CPXM1, ASPH, SLITRK6, NPDC1, MAN1C1, CXCL1, DKK3, CBR3, XCL2, GSS, PDGFRB, C1orf56, REXO2, TXNDC12, RBP7, EPB41, EFNB2, GPT, SDSL, HDHD2, HDHD3, SPINK2, TPI1, WFIKKN2, LRRTM4, TEK, NOTCH1, DPT, TAGLN2, PCBD2, SNX1, ALKBH3, RAB26, ANGPTL3, PAK4, PLD3, DTD2, LHB, LTBP4, CA6, IL10RB, CYB5R2, C1QTNF9, BPNT2, CD244, ECI2, SMAD1, LGR4, APOC3, KNG1, IL1RAP, TGM2, ARFIP1, PRSS3, EPHB6, AMIGO2, ARHGAP25, TMEM106B, SIAE, PSG9, AZGP1, NIT2, PDIA5, LRIG1, DHX58, PRG3, PF4V1, IL9, EVA1C, SECTM1, MX1, VIT, CAMK2D, VARS1, C2, MANEA, AKR1A1, CD300A, CA13, GALP, FAHD1, PDGFA, DDOST, CHRD, ANKRD27, PSME2, BMP1, OLFM2, SERPING1, CCL11, PROK2, PSAT1, SHANK3, SERPINE1, METTL24, ASIP, C6, FKBP1B, PLAUR, PKDCC, BOLA1, TMEFF1, CSGALNACT2, SEMA4D, OXT, IDUA, SMPD1, PPA1, XRCC4, THBS3, ASL, PENK, PLAU, PLXNB2, MMP7, GP6, CLN5, PPP1R14A, CCL16, IL36R, MANF, NCF1, ARSA, USP8, RAD23B, CCDC134, GSTT1, RPN1, C1QC, CTSZ, FCN3, TFF2, SUB1, ALDOB, ST6GALNAC6, HBZ, PMM2, DECR2, THBS4, PGM1, DLL1, TIMP2, TRIM3, IFNAR1, SRA1, LILRB3, BCAM, ADH1A, VPS26A, CADM1, BDNF, CPNE1, IL27RA, CD300C, GBP1, STARD5, BTD, SEMA3C, LAP3, HS3ST3B1, BLVRB, CLMP, ARPC1B, TNR, GOLM1, MGAT1, SERPINB8, RSPO3, SF3B4, FCER2, VOPP1, CNDP1, EPHA4, NT5E, ITIH2, DNAJB14, CCNH, CTSH, LRRC4B, NRCAM, EFNA3, TPST2, IL1R1, REG4, GPC6, DAPK2, DNPH1, NTNG1, DEFA5, ATOX1, CRYZ, ARL3, IL1RN, TNFRSF21, LDHA, UGDH, ENGASE, SAA2, H1-10, PCDH10, FAM151A, NUCB1, MTHFD2, FGFR1, IBSP, CCN4, FOLR3, LYVE1, NRBP1, FLII, COL6A3, LILRA3, LRRC4C, HEXIM1, AHSG, NMT2, VEGFA, HEXB, AMY2B, TAC1, ATXN3, LGALS9, PIP, SERPINA4, RECQL, PYY, ANXA1, PEAR1, CPM, ISOC1, COMT, MAP2K3, ICAM1, ASRGL1, QPCT, REG3A, PTGES2, RET, ANGPTL4, OLFM1, ALDH1A1, NMRAL1, IDI1, B4GALT1, CYTL1, ZG16B, MVD, DTX3L, SCO2, CA3, MAPKAPK2, LYZ, NT5C, SCARF1, GREM1, CD59, CLEC4C, ACAP2, TREM2, PMEL, PPIE, MAPRE1, LILRA4, ITIH3, PDE4A, UPP1, TNFSF15, KPNA2, LBP, AS3MT, LINGO1, SUMO3, BCAT2, MAPK9, PSG3, ECHS1, STAT6, NPPB, MIF, CFI, CREB3L4, CLSTN2, CALB2, IL15RA, ALCAM, HSPG2, GDI2, GCLM, SLMAP, PDGFD, KRT1, LY9, FOLH1, MAX, NDE1, HPCAL1, DAPP1, NPTXR, IGF2R, SFTA2, CCM2, CTRB1, KIR2DL5A, HBEGF, ALDH3A1, APLP2, TF, PPIH, CD274, ST3GAL6, POFUT1, PLAAT2, ANXA5, PTPRJ, MYZAP, PMVK, EPO, EPHA2, FGFBP1, PSAPL1, C4BPA, HSF1, ADSS1, B4GALT6, PCSK9, MCF2L, PLOD3, PDCD5, LRP4, ENPP2, UROS, WFDC2, SPARCL1, IGFBP1, DEFB1, GLRX2, TALDO1, NRXN3, CST5, DSCAM, ADGRG1, RCN1, CNTN4, NLGN2, CCL22, CHL1, NUDT1, ANXA2, CHRDL2, CFHR5, CRTAM, NOTUM, UROD, SPON1, CCL8, ADAMTSL1, BCHE, ELMO1, POFUT3, LACRT, C9, TTL, BPNT1, ACADVL, CD8A, SPINK5, CEACAM8, AFM, GZMM, TSTD1, ESM1, FTL, NID2, NDRG3, CHST9, AOC1, MANSC4, CYRIB, ESD, ABO, TREML1, UXS1, SNX8, PRKCA, XXYLT1, ACOT13, SERPINC1, SERPINB1, S100A16, C5, HDGF, ANXA11, NTN1, ST8SIA6, PGM2, SCARF2, EHBP1, APOBEC3G, DNAJA4, KLK14, HAVCR2, DCXR, C1S, SHH, PATE4, CCL25, CNRIP1, DYNLL2, COL10A1, IGFLR1, NAXE, SPINT2, LRP11, TLR1, SERPINB4, GZMB, MTHFS, HABP4, LILRA6, RTN4IP1, EVL, PTGDS, IGFBP2, PSMB9, NOTCH3, SNAP29, LCT, PLEKHA1, MXRA8, ASAH2, SPDEF, NPPA, CD72, PPP2R5A, RALB, PLEKHA7, CILP2, BST1, AP2A2, LCN2, EIF1AD, CCDC50, CLINT1, DEF6, ITIH4, NMB, CTSE, RARRES2, B4GALT7, HEBP1, MAPK3, MXRA7, SCGB3A1, DEFB104A, GPC1, DARS1, ACAT2, GLO1, AMY1A, PDXK, SEMA4C, FAIM, LGALS3, TSSC4, SDCBP2, SAR1A, NTRK2, ARG1, PGP, ROBO2, ST13, GNPNAT1, CNN1, VWF, CHGB, F2, MFNG, ERAP2, KLK10, S100A14, ACSF2, AGT, MSMB, PREP, DTD1, FCMR, FAH, CPA4, IL22, MAN1A2, FUT3, CST1, FCGR3A, GXYLT1, PLG, SLAMF6, MUSK, HDGFL3, HTRA1, ACAA1, RPE, ACBD7, RAB21, PCYOX1, ANXA4, COL15A1, FCN2, SDF2L1, CRYBB1, ICAM5, PRKCB, PCSK7, FCGR2A, TAFA5, TESC, VWA1, FAM20B, FCRL3, HGD, ATP1B2, BOLA3, MFAP4, PIGR, SH3BP2, LAMC2, CST3, PRTN3, NTM, CES1, MATN4, FBLN1, SERPINB5, MANSC1, SPARC, TLR3, ART3, SCARA5, GUSB, PNKP, LRIG3, LAG3, HEXIM2, DUT, UBD, SH3BGRL3, INHBA, CKMT2, CHAD, RPS6KA1, HOMER2, CHI3L2, GNS, COL11A2, MPPED2, C1orf198, PPA2, KL, ALDOC, FCRL6, MAPRE2, PCNP, CHKB, CPLX2, VWA2, ACBD6, CCL28, S100A4, HPSE, SEZ6L, PNLIPRP2, PDGFRA, SIGLEC6, MAP3K3, FER, ARSB, ETFA, CR1, IGFBP4, TNFSF14, FAM3D, OLA1, SCUBE1, SMOC1, NELL1, ISG15, DLK1, TXNL4B, SERPINH1, HSPA1A, FKBP2, LUM, IVD, MGAT4B, CEL, CST6, NANS, DMKN, CCT5, SPART, PRSS22, SHBG, LEPR, NUDT9, CD160, IGSF8, ITPKA, UNC5D, SIGLEC5, TEPSIN, OMD, PRSS8, THG1L, UBE2C, PSMD9, POR, PPIL1, NME2, IFNLR1, PGLS, NT5M, EGFLAM, DSG2, RARRES1, CFHR4, CCDC80, SYK, TNFRSF1B, WFIKKN1, TSG101, LSAMP, CCL27, PSG5, CRHBP, TCEA2, DNER, CD46, DLL4, CFHR2, ALPG, SNPH, GZMK, GZMA, PLXNA1, ALB, POMGNT2, CPLX1, VTN, POGLUT1, YWHAB, HADH, RPIA, KLKB1, ACYP2, IL5RA, FAM20A, PSG4, SST, ITIH5, CD58, RNPEP, RAB31, MMP16, INSR, WARS1, GPD1, NME4, DBNL, FGG, MRC1, PDLIM4, RNASE2, CASP3, GSR, FASN, CTRB2, DNAJC30, SERPINF2, CTSD, CPQ, UBE2N, ROR1, QDPR, STX7, THYN1, NSF, CXCL8, HHIP, RAB22A, CBLN1, ACADM, ADI1, IDH1, TFF3, PMM1, CKMT1A, CCDC126, PRDX6, STIM1, LDHB, IL16, CCL17, BCL10, GUCA2B, DCLK1, TFF1, FAP, AGER, AKR1B1, DLK2, TPSB2, GMDS, ARB2A, LYPLAL1, FOLR2, CD68, CDNF, HSPB1, AKR1D1, MTHFSD, SIRPG, SORD, NT5DC3, IL17RD, APOM, CLSTN1, MAPK13, SPINK6, MGAT2, CD248, APOE, LIMA1, PCDH9, CTSF, HINT1, GCA, GCKR, CHST15, GSTM1, HMGCS2, HMBS, GSTT2B, EGF, PRSS27, SIGLEC12, PSAP, HK2, PDK1, ADGRE2, DDT, CRELD1, ADH7, ALDH3B1, MST1, ESS2, GUK1, TGFBR3, RAB6B, AIF1L, ADAMTS5, FCGR2B, GM2A, PEX14, NMT1, DCTD, HMOX1, SPINT3, CBL, CINP, PLOD2, MICA, SULT2A1, JUND, UNC5C, GAS6, SCGN, CD200R1, PEBP1, GRAP, DNAJB6, GRAP2, SH3GLB2, HMGA1, PNLIP, SEMA3E, CXCL12, DEFB4A, ADK, SERPINA1, IL22RA2, IGFBP7, CPB1, GKN2, HS6ST3, TIGIT, GAPDH, ADGRF5, SNUPN, FABP2, FGL2, ADAMTSL2, RRM1, CXCL11, PGLYRP2, SERPINA11, ACADSB, COPS7B, ERAP1, LILRA5, GBP2, FAM234B, GSTA1, ADAM22, ELANE, MSMP, S100A12, COLGALT1, PROS1, PZP, A4GALT, LAYN, CCL15, CD33, PNLIPRP1, GSTM3, SPINK4, F13B, LILRA2, FCN1, AGRN, KYAT3, ATF6B, STC1, B3GNT8, SHMT1, CPN2, PXDN, BET1L, CHMP2B, FGF23, ROR2, IL17RA, THBS2, SFTPD, CBR1, CFHR3, LMAN2, DUSP28, MMP12, CRYGD, MGP, SELENOW, ERLEC1, IRF2, MDGA2, PLCG2, TINAGL1, COMP, CMPK1, IL12RB1, PF4, KREMEN1, PARVA, SEMA4A, MUC16, GRHPR, PI3, MESD, APOC1, TLE5, GOLM2, CDHR5, FHIT, NBL1, SNCA, ITPA, CNTNAP2, LDHC, CFH, FLRT3, STAT3, COL1A1, KLK3, TMEM9, ICOSLG, EPHB2, NEK7, GNRH2, TNF, RGMA, PRXL2A, MMP2, FGF2, PTK7, HGF, NSFL1C, ARHGEF25, RBP1, ADH5, PTGFRN, CRTAC1, PPP1R1A, PAICS, PRPSAP1, B3GLCT, GFRA1, GMPR2, ISLR2, MET, LILRB5, ENPP7, ENTPD1, NPW, ACP1, AMY2A, ECH1, LILRB1, SELPLG, APOA5, TEC, GALNT13, C7, FGL1, MIA, CAPN2, IRAG1, ITIH1, TNFRSF17, NOG, FCRL1, SCUBE3, DPY30, KIAA1549L, CLEC12A, IFNGR1, BPGM, CCL18, IGDCC4, CD4, PIP4K2A, TIMD4, TAPBPL, GNPDA1, TREML2, PRSS57, APRT, NT5C3A, COLEC11, CCL7, ADM2, SCG3, VWC2, FGR, TOLLIP, CCN5, ENO2, NRP2, DPEP1, C1RL, BOC, BDH2, NAP1L4, TLL1, CD5L, FTCD, TMEM106A, NUDT2, LPO, SERPINB13, SEMA3G, APOH, CLEC3B, FLT4, CALCOCO2, VEGFC, CD86, TAX1BP3, CD7, C8G, SPINT1, CP, UBASH3B, TNFAIP3, ESAM, SIGLEC14, S100A6, FSTL4, GNMT, PLXNC1, TGM3, CSF2RB, TBCB, PKM, HAVCR1, CR2, ATRN, WWOX, FABP4, RIPK2, CXCL6, MMP1, FABP1, TCL1A, CX3CL1, GGH, CPOX, BID, CHGA, ADH6, SPOCK2, CRP, ACE, PLTP, TMEM132D, SLAMF7, PPT1, ASGR1, CFL2, GSTO1, KIR2DL4, ERO1B, IL17B, CNTN2, COL6A2, TNFAIP6, SPATA20, NPTX1, CCL21, GPNMB, ADAM23, C1QTNF3, CRISPLD2, BPHL, MICB, ART4, SGK3, FCGR3B, DOC2B, SOD3, CD109, NLGN1, HTN3, EBI3, UBLCP1, GIP, BIN1, SERPINA5, CTSS, DKK1, CRAT, LANCL1, PELO, OGN, MARK3, YEATS4, IL18RAP, TYRO3, CTSO, SH3BGRL2, LRRC15, TIMP3, PSMB4, XPNPEP1, LZIC, CD200, SPON2, CNTN1, MMP19, CHST11, ANGPT1, OVCA2, EPHB4, CTSV, NUDCD3, AIF1, SPHK1, CA11, HRG, PLEK, GLTPD2, ICAM4, CFHR1, SLITRK3, PCSK1, CYB5D2, UCMA, EGFR, PLCG1, NEU1, TRIL, CHST12, PGLYRP1, NEGR1, MBL2, MATN3, JAG1, SEMA7A, NT5C2, IGSF3, TES, GP5, KLK8, PDLIM1, APOL3, IFNL3, AP1G2, ACAT1, NRP1, HSPA1B, HLA-G, FBP1, BTN3A3, IGLON5, KIR2DL3, HAGH, DARS2, COL2A1, CD14, IL12B, RNASET2, CXCL5, RIGI, GREM2, HGFAC, GPX7, THBS1, S100A9, TNFRSF19, PTHLH, CCL23, MYOM2, NMRK1, REG3G, CPZ, PCOLCE2, PDE5A, NCAM1, RNASE4, TNXB, VASN, IGF1R, IGFALS, LCP1, MLN, RSPO4, LGALS3BP, PROC, MAPK8, TBCE, NT5C3B, IHH, EPHB1, COCH, ABHD10, IDO1, EGLN1, ALDH2, ENPP5, PAWR, FGFBP3, CSNK2B, TREM1, UNC5B, STX8, CHST4, CRIPTO, GP1BA, MCEMP1, DNAJB12, NDST1, NQO1, DNAJC17, NETO1, POSTN, GSTM4, TNFSF8, RTP4, PRDX1, WFDC1, PLAT, CSRP1, PLA2R1, TGFBI, TXNDC5, FBLN5, COL18A1, PTPRS, APOA4, CD48, B4GALT2, LTA, RNASE1, SPINK7, TAPBP, BRSK2, ACP6, PILRA, SRGN, CDH5, AGFG1, LMAN2L, METAP1, SRI, PNP, CBLN4, LY75, NNMT, HLA-DQA2, ENO3, AP4M1, MFGE8, FAM3B, FKBP4, CST7, ENTPD6, NECTIN2, LILRB2, ALOX15B, NTF3, INPP5B, SELL, DNAJC27, OPCML, LIPN, NPTX2, OAF, C3, DDX19A, HTATIP2, MMP9, CLIC5, CA10, TFPI, PCSK2, SIRPB1, SERPIND1, NPL, CDKN1B, KLK13, MDH1, TNC, CACNA2D3, EPHA10, FSTL5, GMPR, RHOC, SIGLEC7, RRM2B, CRADD, KRT20, FLRT2, PHPT1, CREG1, SYT11, RGS18, GLRX, RAB1A, APOB, KPNA6, ENG, CNPY3, LY6G6D, CRABP2, SFRP4, FAS, RMDN1, ANTXR2, ACAN, EIF2B1, CACYBP, MYOC, NPNT, PARP1, MPG, MTRF1L, MAP1LC3A, COL3A1, CHIT1, ATF6, SELENOM, TMEM132B, ACVRL1, F10, HBQ1, RGMB, MAN2B2, MMP8, SERPINI2, KIT, MGAT4C, ADAMTS13, PKP2, LGALSL, CD36, LTF, TCN2, LRP12, GLIPR1, TIE1, PGLYRP3, OLR1, AKR1C4, CETN3, H6PD, CAT, DNAJB4, FLT1, GALNT16, ECI1, STAMBPL1, LEAP2, SIRPA, SPP1, REG1B, OSMR, CLPS, ITGA2, MCEE, ASPN, ADH1C, IGFBP6, LRP8, TCN1, SEMA6A, GLRX3, PLXNA4, TG, RRAS2, CDON, APOL1, MYORG, FRZB, PKLR, SLPI, CA12, RNASE3, TPST1, QSOX2, KLC1, SBDS, MAP2K1, ABLIM3, FSTL1, NEO1

Column: 42003_2025_8046_MOESM4_ESM.xlsx-S8-Unnamed_2; 42003_2025_8046_MOESM4_ESM.xlsx-S9-Unnamed_2; 42003_2025_8046_MOESM4_ESM.xlsx-S10-Unnamed_2; 42003_2025_8046_MOESM4_ESM.xlsx-S11-Unnamed_2
Genes (1770): ANGPTL1, PTPN7, ACAT1, PLA2G12B, SPINK2, C9, MVD, MAP2K3, ALDOC, NPTX1, AMY2B, LAG3, GAA, UGDH, STX7, EGFLAM, NFASC, B3GAT3, DTD1, POFUT1, RAP1GDS1, IGFBP5, TCEA2, PSMB4, ANXA2, FSTL4, ALB, TNR, ANXA4, SECTM1, IL20RA, PSMB1, FKBP1B, ARRB1, GC, RMDN1, CBR1, CCL11, PGM1, IDO1, PDE4A, APOC3, NUDT12, CBR3, MST1, CHST9, BTNL8, TIE1, DNAJB9, PIP4K2A, CALCOCO2, SEMA6A, MYZAP, ANXA5, EFEMP1, FCN2, SDSL, PDCD6, VIT, SPINK4, DLK2, ESD, SCIN, WFIKKN2, CFB, BPNT2, GSTA1, PDHX, CPN2, FGL1, OMD, ESS2, SELENOW, AFM, PTEN, TNFAIP8, OLFML3, ERLEC1, SNCA, TIMP3, SPHK2, ASAH2, MTHFD2, QDPR, PARP1, ICOSLG, PTGFRN, ICAM5, LYPD3, OSMR, DKKL1, UXS1, CSGALNACT2, PSG5, RET, CREB3L4, C1QC, DNAJC30, HRG, DDOST, ST13, PLD3, CRELD1, PSMB9, NPDC1, KLRB1, SAA1, CCL3, DSG2, TWSG1, RNASE6, GPD1, PLEKHA7, PSG3, AKR1C4, GRN, NPPA, SCGN, EFNB2, TNFRSF19, IL17RA, OAF, LIPN, LDHB, F7, IGFBP3, REN, TCN1, CRNN, TBCB, KIR2DL5A, UNC5D, FIS1, SELENOM, TFF1, DDT, MATN2, LILRA3, PRDX6, CHST4, FABP1, APOA5, CXCL10, C1R, SEMA3E, DNAJB4, CRH, CD55, ASL, FKBP7, HDHD2, TNFRSF21, IGDCC4, EPHB4, CCL14, APLP2, ANGPT2, TLR2, HABP4, HSPG2, ABLIM3, GBP2, CPLX1, HEXIM1, SLMAP, BPIFB1, SCUBE3, LY75, LACRT, VWA2, DNAJB14, CLMP, F11, B3GNT8, LY6G6D, IHH, DSCAM, NSF, POMC, TMEM132A, APOF, TNFSF15, CAMK2D, THBS2, HSPA1B, RNASE2, MANEA, ST8SIA6, GFUS, ITIH5, LILRA6, RAB26, DEFB4A, RAB21, CELA2A, KNG1, HSP90B1, FCRL3, GNPDA1, IRF3, MASP1, COL10A1, APOL1, OLFM2, NTN4, LGALSL, CD36, HMGCS2, IGSF8, LYPLAL1, EPHB6, ANKRD27, ITGA2, IGFBP7, COLEC10, CFHR3, TTL, TP53I3, COL6A3, SMAP1, SUMO3, PLOD3, GP6, PNKP, SERPING1, SERPINE1, SRL, PCDH9, STAMBP, BTN3A1, CLEC1B, IFNLR1, MAP1LC3A, RPS6KA1, NAAA, LRP10, COL2A1, SORCS1, ITPA, FUT3, SGK3, CALB2, AP1G2, PRSS22, ENPP5, IVD, VTN, ADGRG1, BOLA3, PGLYRP1, BET1L, CES1, CCL21, PMM2, PLEK, ARG1, MDGA1, LEFTY2, RECQL, FUT5, FN1, NEGR1, PIK3CG, NDRG3, ACOT13, ECHS1, ECH1, CRTAC1, SPP1, CFL2, TNXB, FGFBP1, COL18A1, PGP, NT5C3B, PTHLH, PRSS2, MYORG, ACSF2, AKR1D1, ERBB3, CST5, MAPK9, RAB6B, ARSB, DOK2, CD59, ADK, IL36R, MCF2L, FAM171B, AIF1, LRRC32, COPS7B, SIGLEC7, GCLM, LMAN2, ACBD6, GRAP, ADH1B, MBL2, ARFIP1, MMP12, GXYLT1, RBP7, GSTO1, NID2, CILP2, PSME1, PPCS, PLTP, BCL10, RIDA, GREM1, LTBP4, SEMA4C, TFF2, COMP, PDCD6IP, IL2RA, ATXN3, TAGLN2, LEPR, ITIH3, LCN2, VEGFA, FHIT, NFKB1, ATF6B, RHOC, NTRK3, DLL1, TNFRSF1B, TNC, HGFAC, MFGE8, NCAM1, FGR, IGLON5, KLK7, PIANP, HAPLN4, BDNF, IGFBP2, KIR3DS1, SARS2, LGR5, ARL3, NUDCD3, NPTX2, LDHA, EDAR, OLFM1, ACADM, ALDH3B1, CHAD, LUM, ADH6, FBLN5, PRSS57, CAPG, LGALS4, FGFR3, C1QTNF9, CXCL1, TNFSF13B, TNFRSF1A, TPST2, TIRAP, YEATS4, PPP2R5A, GSR, CD8A, CMPK1, MGAT1, NRP1, PSG7, FCER2, MMP7, RNASE3, MCEE, SPINK7, PF4, TGFBI, IRAK4, CBLN4, SPATA20, MESD, NAPG, ART3, RSPO3, PDXK, AKR7A3, ALDH3A1, TIGIT, TREML2, CXCL6, MGP, SERPINA9, CFHR1, RTN4R, CTSE, IDUA, CD160, GZMB, SCARA5, SELE, TGM3, FAM3B, GNMT, MDK, TAC1, ST6GALNAC6, COL11A2, B4GALT1, PSG4, AMIGO2, IL9, SERPINF2, PTN, FAM177A1, RAD51D, HSPA13, KLK14, VASN, BOC, IGFBP6, SERPINB1, ALAD, NQO1, UBLCP1, HAGH, NPPB, CNTN1, TALDO1, SNPH, SEMA6B, PSMD9, CRHBP, CHI3L1, CACYBP, SAA2, CHIT1, IL1RN, MTRF1L, PNLIPRP1, THG1L, KREMEN1, TMEM132B, PDE5A, A4GNT, IFNGR1, IL33R, FGG, PPIL1, GKN2, TFPI, KIAA1549L, DNAJC10, CRAT, PRPSAP2, FH, FGFBP3, DCXR, ASIP, UBXN2B, IFIT3, PKLR, AGER, IBSP, PHPT1, B4GALT2, ANGPTL3, LILRA4, MTHFD1, AGRN, DARS1, AOC1, MAN1A2, MRC2, NTN1, ABHD10, IL15RA, NLGN1, PLOD2, IGF2R, CX3CL1, GREM2, HTRA1, SNAP29, PROC, ROR1, GHR, SFTPD, CETN3, NECTIN2, POGLUT1, CPQ, CSNK2B, F5, HSPB1, SLIT2, IL11RA, ADAM23, DTD2, CPNE1, POFUT3, PGLYRP3, TSSC4, LY9, NCAN, SERPINA4, SIGLEC12, PDK1, SERPIND1, ART4, EVA1C, CA12, MET, FAP, MFNG, CCL15, DNAJB12, LILRB2, APOB, RARRES1, CCDC50, PRKCB, NT5M, ENPEP, ENPP6, RSPO1, LGALS9, BIN1, IL10RB, CPM, CPB2, GALP, PCSK9, QPCT, ITIH4, SAA4, CXCL9, ASPN, EPHA5, SELPLG, LZIC, CYB5D2, QSOX2, GLIPR2, APOC2, SERPINA3, STARD5, CTSO, KLKB1, WBP2, NT5C, KYAT3, MMP1, CDHR5, THBS1, MMP10, GLCE, SERPINB8, PCSK7, DCTD, ANXA11, FCMR, PFKM, LAYN, ALDH1A1, KRT5, EIF1AD, SMOC2, CTRB1, HHIP, PLXNA1, YWHAB, IDI2, RGMA, FLRT3, KIT, TNFSF8, PRKCSH, SELL, DNAJB1, S100A2, RELT, TBCE, PDGFD, B3GLCT, EHBP1, SIGLEC6, METAP1, ADSS1, ULK3, SEMA3G, NBL1, EPHB1, ACADVL, SCARF2, PLA2G2A, ATRN, PLAT, COCH, DNER, RCN1, CLN5, ECM1, MUC16, HS6ST3, PCBD2, IGFBP1, PRSS27, MAP3K3, FTCD, LDLRAP1, CA8, COL3A1, CR2, ARSK, PRPSAP1, CXCL16, SBDS, FAM234B, LRRTM2, RTP4, NPL, IFNAR1, UROD, CCL3L1, TAGLN, TAX1BP3, GFER, AGRP, IGFLR1, FAM20A, CAMP, EBI3, LEAP2, IER3, BCAN, CLEC11A, CSF1R, WFDC2, ACAP2, IGFALS, CLSTN2, CASP3, LPO, EFNA3, CD7, KLK11, RTN4IP1, UGT1A1, FABP4, CPA4, GSTT1, HADH, B3GNT2, SFTPB, GLO1, TOLLIP, PLCG2, CD14, TNFSF12, DYNLL2, RNASET2, CD248, GRAP2, S100A14, GP1BA, PRCP, SFRP1, PGLYRP2, ADAMTSL1, SIGLEC1, FUT8, LGMN, HIBCH, SCARF1, POSTN, UNC5B, OPCML, IFI16, APOBEC3G, CRYBB1, CCL7, GAS1, SPDEF, CRADD, APMAP, COL28A1, HLA-G, PPID, SLAMF6, MYBPC1, SIAE, NUDT5, C1orf198, PRTN3, ACAN, ALDH6A1, AP4M1, CLIC5, SLITRK1, NAXE, SULT1A3, PKM, CCDC80, ARSA, LHB, CTSZ, MGAT4B, DNAJB11, SH3BGRL2, LAMC2, COLEC11, LMAN2L, DLK1, MAPK12, GNS, KLK12, LRP11, ROR2, GZMA, MAPRE2, CD4, PTPRS, TMEM9, WWOX, TPSB2, NMT1, DEF6, DHX58, PIP, CD200R1, TGFBR3, NPNT, PCBD1, POLM, PCYOX1, GCA, TMEM106A, TMEM190, SERPINB13, TIMD4, MRC1, DARS2, ITPKA, CHI3L2, CEL, PI3, SOD3, UBE2C, CDNF, UBE2N, DAPK2, PELO, CHL1, NADK, TLE5, SCG3, SPON1, LBP, AHSG, NEU1, MDGA2, PARVA, IL27RA, CA10, PTK7, IL16, NECTIN4, CST1, PDIA5, MMP8, GPT, ALOX15B, CLINT1, PRDX1, ARPC1B, DLL4, KLB, MX1, CDON, OLA1, SPARC, DCLK1, HDGFL3, APCS, TAFA5, BTC, EIF4B, ELANE, CD177, PAWR, FOLR2, TIMP2, ICAM4, SMPD1, NHEJ1, SNX8, VPS26A, UBASH3B, COL15A1, PDGFRA, TMEFF1, BRD2, ARB2A, NTNG1, BLVRB, DECR1, LTF, FRZB, BOLA1, GFRA2, TXNL4B, HEXIM2, CFD, SERPINI2, PECR, HBEGF, BMP7, KYNU, FLII, ANGPT1, TXNDC12, TEPSIN, OVCA2, CD86, CCS, HS6ST1, IGF1R, NME4, CFI, SMOC1, MATN3, GSTM1, ABO, NCR3, EFNA5, AS3MT, SHANK3, TSG101, PNP, CMBL, SHH, CPLX2, NT5E, DNAJC27, TNFSF14, GGPS1, LARGE1, TGM2, FGFR1, POLI, CXCL5, PTPRU, ASGR1, NME2, KIRREL2, HPSE, SH3BGRL3, PIGR, CCN4, LCT, PENK, SERPINB5, DCTPP1, GMDS, PMVK, ACAA1, MMP19, CEACAM8, NAP1L4, CP, ENPP7, NTF3, ADI1, PATE4, MTHFSD, C1QTNF5, CFH, COL9A1, SHMT1, CTSS, SULT2A1, CTSF, PPA1, ALKBH3, CD48, PSAT1, FOLH1, OMG, MAPK13, FASN, CST2, ATF6, CYTL1, S100A12, MDH1, VNN2, SAR1A, PMM1, PDLIM1, RPS10, FABP2, CROT, ANG, DEFB1, EPHA1, IL6ST, RCAN1, RIPK2, RNPEP, GRAMD1C, GUCA2B, ROBO1, PSAP, BID, PRG3, SMAD1, ARL4D, KIR2DL2, TREM1, VAV1, FGF23, CR1, USP8, CTSV, TNFRSF11B, PPIC, RBP1, GSTM4, BRSK2, SIRPB1, CD5L, PYY, NT5DC3, PEBP1, GUSB, GPCPD1, MXRA8, IL6R, CPZ, STX8, COL1A1, PGM2, ESAM, MPO, NLGN2, CCL19, ADH4, NCF1, SPINT2, AKR1B1, IL5RA, EDIL3, SDF2L1, AZGP1, ENGASE, MANBA, BCHE, HTN3, APRT, POGLUT3, UGT1A6, NPTXR, PMEL, NOTCH1, HDHD3, MAP2K1, ADIPOQ, CDKN1B, GABARAPL2, CDH5, RALB, PEX14, CCL22, METTL24, FJX1, XRCC4, MPG, LILRB5, PLA2G7, HSPA1A, NID1, FMOD, CDH17, SLITRK5, CHST12, PDGFRL, FCRL6, TXNDC5, AIF1L, OXT, REG1B, CD209, CD109, CSF2RB, TEK, GOLM2, CNN1, LSAMP, RGS18, SERPINA12, REXO2, STAT6, HSD17B14, NIT2, MYOM2, PROS1, CRISPLD2, DMKN, GZMK, CBLN1, ENPP2, SCUBE1, MYOC, TES, BCAT2, ACADSB, PTGR1, HS3ST3B1, BDH2, PLA2R1, GPX7, LCP1, CAT, RGMB, VSIR, AMY2A, CLPS, ST3GAL1, LGR4, RAB1A, APOM, CD200, SEMA3C, SPINK6, CCL16, SEZ6L, TLR3, CRTAM, RBP4, CLSTN1, APOE, MIF, GIP, GZMM, IL17RD, TMEM106B, HPCAL1, NETO1, MAPRE1, TPST1, LIFR, FBP1, TNFAIP3, HDGF, ATOX1, TNFAIP6, FSTL1, ZG16B, ESM1, HAVCR1, VARS1, CEMIP2, TLR1, ENG, PRKCA, LYZ, GPC6, HP, NCR1, MXRA7, CD244, PDGFA, CCN5, PCOLCE2, HGF, FCN3, CXCL11, EPHA2, IDI1, SEMA4D, F13B, TG, C4BPA, SLITRK6, PLXNA4, SH3GLB2, C1orf56, LRP8, TF, PLCG1, FOLR3, THBS3, TNFRSF17, PCOLCE, AGFG1, GNRH2, ERO1B, MAN2B2, CKMT2, XXYLT1, TGM4, LRP12, GAS6, QPCTL, VIM, OLR1, PDGFRB, C1S, CA6, DKK1, ISG15, SERPINH1, RPN1, INHBB, C1QTNF3, GPC5, ARF4, PAM, DECR2, NEO1, CASS4, NRBP1, GPN1, IL18R1, SLPI, PRXL2A, TRDMT1, P4HB, EGFR, IL18RAP, VWC2, SVEP1, PTPRJ, FAHD1, CYB5A, CNPY3, MAX, JAG1, CNP, STIM1, ADPRS, ARHGAP45, GSN, SPOCK2, TPI1, NUDT9, SPINK5, MMAB, ARHGAP25, ENO3, UNC5C, ENTPD1, PLG, CADM1, LILRB3, EPHA10, DPY30, SFTA2, PSAPL1, CPXM1, UST, PYGL, NAGLU, GPC1, PCSK1, PLAAT2, HAVCR2, CRIPTO, REG1A, PTGES2, HNRNPAB, ALDOB, CD68, NTRK2, PEAR1, CHST11, MFAP2, DBI, TREML1, CHRDL2, CNTN5, HK2, VTA1, GLUL, LIMA1, PRSS1, PLAUR, RFK, SPART, SEPSECS, PRSS8, MMP13, KLC1, MFAP4, PZP, ALCAM, CCL28, INHBC, MICA, FOXO3, C6, CLEC4C, CA11, FLRT2, POMGNT2, CTSD, ADGRE2, CHGA, SPOCK3, SF3B4, IFNL3, ACP1, GATM, AKR1A1, GLRX, ACP5, FER, MARK3, DUSP28, KRT20, ISOC1, LRPAP1, SPINK1, HGD, CKMT1A, ZFAND1, POR, SERPINB4, DNPH1, AASDHPPT, APOA1, CCL4L1, TPSAB1, ANGPTL4, TRIM3, SLITRK3, ENO2, FAM3D, FLT1, NDST1, PLXNC1, MPPED2, VEGFC, PSG9, FCGR2B, LRRC4B, BCAM, GFRAL, BST1, CRISP2, ISLR2, CLEC3B, TMEM132C, EMILIN3, OGN, ADH1C, H1-10, LOXL3, GFRA1, KIR2DL3, DNAJA4, CDCP1, IL12RB1, MANSC1, NEK7, NQO2, DUT, MGAT2, VWF, RNASE1, ENDOU, S100A7, PPP1R14A, CNDP1, SEMA5A, PCNP, PARK7, ADGRF5, NRCAM, SPINT3, FAM171A1, S100A4, NTM, XPNPEP1, SHBG, GNPNAT1, CD300C, COL6A2, CRYZ, SH3BP2, PPP1R1A, PDCD5, LYVE1, GBP1, TRIO, STAT3, CFHR5, LILRA2, CAPN2, CACNA2D3, MAN1C1, CRLF1, GMPR2, GRHPR, MMP2, CD72, PTGDS, IL1R2, ACBD7, C1RL, CD58, BTN3A3, SYT11, SST, ELMO1, EPO, SEMA4A, SNUPN, FBLN1, IGFBP4, GSTP1, ADH1A, CTSB, RBM17, CCT5, CNTFR, GOLM1, OBP2B, NCAM2, RETN, HEBP1, BPNT1, AK1, CCL25, ASPH, LRRC4C, CHRD, PPA2, ALDH2, WFIKKN1, CFHR2, SIRPG, THBS4, PAK4, DDX19A, SPON2, BMP1, CD274, MICB, AOC2, CSRP1, SERPINE2, BPIFA2, PPIH, CCL27, MANSC4, TMEM132D, CLEC4G, AMBP, PDCD1LG2, RNASE4, TCL1A, VWA1, PILRA, CYB5R2, SAT2, SIGLEC9, CTSH, LILRB1, FSTL5, SCGB3A1, KDR, RSPO4, TESC, GMPR, SMPDL3A, HMOX1, KPNA2, TFPI2, TNF, C2, SDF2, CBL, WIF1, APP, RAB31, CA1, ACYP2, HYAL1, SPHK1, APOH, SPARCL1, ADAMTSL2, USP15, ERAP1, PCSK2, EPHB2, CREG1, KLK3, LRP4, NSFL1C, PF4V1, FSTL3, MSR1, PSME2, AKR7A2, WFDC1, PLXNB2, ITIH1, DEFB104A, DNAJB6, S100A16, GP5, TSTD1, LRRC15, NAGK, TPP1, UCMA, GCKR, CNTN4, XCL2, CLEC12A, GALNT16, ADAM22, PROK2, CHST15, CST7, CST4, UBE2F, LANCL1, IL1RAP, KLK13, EPHA4, GLB1, EVL, HTATIP2, FBP2, ZYX, MGAT4C, SERPINF1, NUCB1, THYN1, B4GALT6, SERPINA5, EGLN1, LINGO1, IRF2, SEMA7A, ERAP2, GSTM3, COMT, FTL, NMRAL1, B4GALT7, TCN2, CST6, IGLL1, PNLIPRP2, SIGLEC5, PCDH10, MATN4, BMPER, VAT1, ADH5, RIGI, GLRX2, NNMT, SIRPA, LAP3, SUB1, SERPINA1, SRGN, GDI2, HMGA1, FETUB, ANXA7, PXDN, MINPP1, HOMER2, NMB, HMBS, FAIM, NMRK1, SRI, INSR, S100A6, PNLIP, FLT4, ETFA, NAGPA, TXNDC15, ANTXR2, TREM2, LCN1, CD33, FCRLB, LTA, NPW, TEC, HBQ1, COL6A1, ACY1, CA13, SFRP4, GPNMB, CCL23, DPT, SERPINA11, G3BP1, ACP6, HPGDS, ITIH2, ADAMTS5, PRSS3, LGALS3BP, CDSN, GM2A, DOC2B, PGLS, CRABP2, DAPP1, PPIE, DNAJC17, APOC1, SRA1, WFDC5, CD300A, APOA4, CPOX, INPP5B, SLAMF7, CALCB, DDX19B, CXCL8, TRIL, MPST, PAICS, CHGB, PREP, C3, NOTCH3, LDHC, IL22RA2, KLK8, GALNT13, CSK, IGSF3, ANXA1, TYRO3, AMY1A, FGF2, TFRC, IL22, MAPKAPK2, MCL1, EPB41, C7, GNPTG, INHBA, FCGR3B, CCM2, CNTN2, CRP, MLN, DPP7, ITLN1, EIF2B1, PKP2, CHKB, UPP1, EGF, FAM20B, ENTPD5, REG3G, FCRL1, CCDC134, B3GALT6, REG3A, NANS, ECI1, RFESD, JUND, CCL8, MAPK3, FCGR2A, DEFA5, PTPN9, PDLIM4, NMT2, SNX1, KLK10, SERPINA10, RAD23B, KL, IRAG1, BTD, MSMB, ICAM1, ASRGL1, DKK3, RPIA, H6PD, AGT, ANTXR1, CXCL12, KRT1, GSTT2B, HBZ, NT5C3A, RARRES2, NUDT2, FCN1, KIR2DS2, HSF1, MIA, PGD, IL17B, CPB1, CST3, FKBP2, A4GALT, SYK, WARS1, MTHFS, FAM151A, ALPG, DPEP1, AKR1C3, REG4, SDCBP2, GLIPR1, MAPK8, DPEP2, UAP1, NT5C2, PA2G4, NRP2, F10, BTNL9, MANF, BPHL, AP2A2, CHMP2B, ARHGEF25, CRYGD, GSTZ1, PKDCC, LGALS3, CCNH, SELP, TAPBP, F2, BPGM, BPI, TPM4, MSMP, LILRA5, IL2RB, PLAU, LRIG3, CNTNAP2, DSC2, STAMBPL1, COLEC12, APOL3, IL1R1, NUDT1, HINT1, NOTUM, GNLY, TINAGL1, LECT2, UROS, INSL5, SIGLEC14, NOG, FCRL4, C8G, HAPLN1, CTRB2, IL12B, THSD1, GDF15, C5, RAB22A, ADM2, HLA-DQA2, STC1, MMP16, IDH1, CNRIP1, GUK1, SWAP70, GAPDH, RPE, TFF3, SORD, NELL1, MUSK, ECI2, CCL5, C1QL1, ACAT2, PPT1, RRM2B, GLRX3, FCGR3A, PLEKHA1, FKBP4, NRXN3, PLXND1, VOPP1, FAH, HSPA1L, ACVRL1, PTGR3, UBD, RRM1, TIMP4, A1BG, ST3GAL6, MMP9, ROBO2, MAGI2, MCEMP1, ATP1B2, LGALS2, ACE, FAS, COLGALT1, HEXB, SPINT1, KPNA6, CFHR4, CCDC126, LRIG1, DTX3L, CD46, NDE1, ASF1A, ADAMTS13, ADA2, TAPBPL, CINP, CCL18, KCNAB2, GSS, GGH, FGL2, CYRIB, ADH7, GLTPD2, TLL1, S100A9, CA3, LRRTM4, CCL17, SCO2, ENTPD6, IL7R, KIR2DL4, DTYMK, DBNL

Column: 42003_2025_8046_MOESM4_ESM.xlsx-S17-Supplementary_Data_17_Protein-protein_interaction_networks_of_identified_plasma_proteins
Genes (40): NCK2, SNUPN, UBE2C, COL6A3, NPPC, MEX3B, CYRIB, RALB, EEA1, STMN1, TLR6, SWAP70, CAV1, CCNA1, TFPI2, RHOA, CNPY3, CSK, FLRT3, RNF126, RALBP1, CYRIA, NPPA, CETN3, LINGO1, RTN4R, CDH5, CDKN1B, CP, RSPO3, PEBP1, VAT1L, AGRP, KYAT3, DOK2, MCM7, ACADVL, KPNA2, IFNG, SERPIND1

Column: 42003_2025_8046_MOESM4_ESM.xlsx-S17-Unnamed_1
Genes (40): ASIP, CNPY3, RTN4R, TFPI2, ADH5, DNAJC27, CAV1, SNUPN, DOK2, CYRIB, TLR1, RSPO3, MCM7, CSK, KYAT3, PEBP1, UBE2C, CETN3, ACADVL, CP, FLRT3, SARS2, RHOA, LINGO1, OMG, PELO, IFNG, RALBP1, SERPIND1, CDKN1B, TNFRSF19, KPNA2, SWAP70, NPPA, ULK3, MEX3B, RALB, COL6A3, PEAR1, EEA1

Column: 42003_2025_8046_MOESM4_ESM.xlsx-S17-Unnamed_7
Genes (32): SERPING1, KPNA2, CYB5R1, SARS2, SWAP70, FBLN1, CCN2, ADH5, RALB, UBE2N, CELSR3, FGF2, CYB5R5, ALX1, KL, KPNA4, NID1, RGL4, LCTL, ANXA6, LCT, ZPR1, KPNA1, CSK, SARS1, TMCO6, ANXA4, KPNA7, RTN4R, CYB5R3, KPNA6, SYT11

Column: 42003_2025_8046_MOESM4_ESM.xlsx-S17-Unnamed_8
Genes (32): SYT11, SNUPN, EPHB1, TMCO6, KPNA6, KPNA4, SARS2, KPNA7, SARS1, CYB5R5, LCTL, KYAT3, SRA1, ADH5, LCT, OMG, ZPR1, SWAP70, CTSF, SERPING1, ANXA4, CYB5R2, CYB5R3, FBLN1, ULK3, RALB, UBE2N, FGF2, NID1, KPNA2, CYB5R1, IDUA

Column: 42003_2025_8046_MOESM4_ESM.xlsx-S17-Unnamed_14
Genes (20): DSC1, UBASH3A, PEX19, ELAVL3, PEX13, PNPLA3, PEX5, CCT6B, PEX7, UBC, EXD2, FAM209A, ANXA4, NFE2, DCD, PTPRC, ITGA6, TUBB, NTHL1, RCHY1

Column: 42003_2025_8046_MOESM4_ESM.xlsx-S17-Unnamed_15
Genes (14): DCD, PEX13, PEX14, ITGA6, CDH17, ANXA4, UBC, PEX7, UBASH3B, PEX5, PEX19, UBASH3A, ELAVL3, RCHY1

Column: 42003_2025_8046_MOESM4_ESM.xlsx-S17-Unnamed_21
Genes (20): MYD88, IL1RAP, CD69, CDH5, IL33, IL7R, IL18R1, KLRG1, IRAK4, KLRF1, GZMK, TIRAP, IL18RAP, CLEC2D, IL36R, CLEC10A, TMED1, TRAF6, KLRD1, IL1B

Column: 42003_2025_8046_MOESM4_ESM.xlsx-S17-Unnamed_22
Genes (19): IL18R1, KLRG1, IL33R, KLRD1, KLRB1, IL7R, IL18RAP, TIRAP, IL33, MYD88, KLRF1, CD69, IRAK4, TMED1, IL1B, CLEC10A, IL1RAP, CLEC2D, GZMK

Column: 42003_2025_8046_MOESM4_ESM.xlsx-S19-Unnamed_4
Genes (7): SRA1, IDUA, CTSF, FGF2, KPNA2, SERPING1, FBLN1

Column: 42003_2025_8046_MOESM4_ESM.xlsx-S21-Supplementary_Data_21_The_relationship_between_the_expression_of_identified_genes_and_immune_cell_infiltration
Genes (8): SARS2, TLR1, ASIP, UBE2N, CSK, ULK3, ADH5, PEX14
